Source: Rummagene, which extracts columns of genes from supplementary tables. Genes are given as human symbols even where the study used another organism, and not in the table's order.

Genes (6): FGF2, FGFR1, FGFR2, GAPDH, GFAP, VEGFA
Column: v1.xml-Table_1-Primer_Name

Paper: PMC3094510
